Gene lists read by software from the paper's tables and supplementary files (Rummagene). Names were converted to human gene symbols, whatever the organism studied; row order is not kept.

Genes (58): ACIN1 DNAJC9 NUFIP2 PLRG1 BOP1 PNN BRD7 DHX8 BMS1 FXR1 BRD1 H2AC20 CHAMP1 IGF2BP3 IGF2BP2 DDX41 FXR2 AATF LARP1 BRIX1 LBR PABPN1 MTA3 CHAF1A DNMT3A CDK9 GNL2 CCNT1 MAGOH POLDIP3 BCLAF1 MMS19 ERH CBX3 POP1 FMR1 IPO7 GTPBP4 MACROH2A1 DDX27 CHD1 H3C14 PPIG NOP2 MAGOHB HDGFL2 VIRMA MECP2 HEXIM1 IGF2BP1 NIFK FTSJ3 AQR MED14 GTF2F2 DNTTIP2 MBD1 EBNA1BP2
Column: 41467_2018_5933_MOESM9_ESM.xlsx-H19_Interaction_Network-Peptides_significantly_enriched_by_H19-specific_pulldown_antisense_over_control_sense_in_confluent_and_mature_PIBA_adipocytes
Caption: by MS, 168 were enriched by H19 antisense, not sense oligonucleotide co-immunoprecipitation (Supplementary Data **7**)  Supplementary Data 7

Paper: PMC6127097
